Source: Rummagene, which extracts columns of genes from supplementary tables. Genes are given as human symbols even where the study used another organism, and not in the table's order.

Genes (17): SEPTIN6, STIL, CDK6, SET, TAL1, NBPF26, CRLF2, KMT2A, TRA, RUNX1, RB1, CD2AP, TPM4, NKX2-1, CEP128, NCOR2, ARID4B
Column: pgae011.nxml-Table_1-5_fusion_partner

Genes (16): IL7, IGH, RCBTB2, TAL1, JAK2, AFDN, TAF1D, CCND3, KLF2, ABL2, TRA, NOTCH2, SLC44A3, WDR74, NUP214, BCL7A
Column: pgae011.nxml-Table_1-3_fusion_partner

Paper: PMC10847906
